Paper: PMC13681393 (part 1 of 3)
Gene lists read by software from the paper's tables and supplementary files (Rummagene). Names were converted to human gene symbols, whatever the organism studied; row order is not kept.

Column: mmc5.xlsx-Specific_PSC-_or_patterned-iNs-Table_S4_GABAergic_patterned-iN-_and_PSC-iN-specific_gene_expression_and_disease-gene_enrichment_related_to_Figure_1
Genes (2077): POLR2G B4GALT6 XYLB GHRH ADCYAP1 PCDHGA10 SCN1A ADARB1 FUT1 CLDN3 CXorf38 RPS12 PRPF38B ARHGAP20 WBP1 MORN2 FNDC3B TGFBR3L CRYBG3 SCPEP1 UBAP1L DPP10 PSENEN DPYD ATP2B2 IGFBP6 CCDC18 GRIK1 ARHGAP18 EPHA6 DLX2 RAB3IP YIF1A SPRY4 KCNH1 VTI1A KCNH8 ZNF780B BHLHE40 LIPA ARLN DENND5A CCDC57 ZNF559 BTBD9 IQSEC2 RYR3 KCTD16 SYT2 BRINP1 MAGI2 ASTN2 TAC1 MON2 SLC4A5 GRINA SPMIP5 ISYNA1 SNX29 SLC2A13 TMA7 SLC25A5 JAKMIP3 SPAG6 PEX7 TSHZ2 GALNTL6 ZFAND3 SIK2 MRPS2 GABRB1 SLC35A2 BACH1 PIGB GABRG3 CCDC85A ZNF235 TOM1L2 SLIT2 MAP2K3 CRTC3 CERS2 FFAR4 RRAS2 MPPED2 FAR2 ATP7A ELOVL6 RNASEK SND1 ICE2 GPR176 RGS7BP LRRC75A CDC14B KDM4C CDRT4 ANXA11 EDIL3 TMEM123 PLCB4 GGCT LRRC42 MYO19 SCRN2 SPRED1 DRC2 COL4A2 EIF3E GTF2IRD1 JARID2 SDF2L1 BPHL SHANK2 ADGRA3 ERICH5 RPLP1 TCEANC2 ACTG1 ZFHX2 ANTXR1 CDH11 EPHB1 UHMK1 TMEM255A PLXDC2 KANSL1L RPH3A YIPF6 NPY1R ENO4 ANO4 ZBTB46 RBFOX1 DSP AASS FAM149A CACNA1D CNTN4 ZFAT ST6GAL2 RASSF8 NDUFA3 KCNJ2 TSNARE1 ADAMTSL1 EFCAB5 ZMAT4 NPEPL1 CCNA1 MTMR3 PRADC1 LRRC37A2 LAMTOR1 TRIM66 GALNT13 H1-10 ZRANB3 EHBP1 SNAPIN SDR39U1 ZNF718 GRM5 CSMD1 DOCK3 ZNF577 RRM2B ESPL1 PSME1 RASSF2 CFC1 RAB3B SACK1H TTC7B MID1IP1 PIM2 RPS28 SORCS2 CCNL1 TRIO ARPP21 ZSWIM6 KCNF1 ZNF587B ESRRG EPHA4 TENM3 TP53INP1 CCKBR SBF2 PHACTR1 ELOVL1 SH3KBP1 CDC42SE2 UQCRB ZNF335 LMLN SLC6A6 OSBP2 EIF1AY CNTN3 HDAC4 DIS3L GMDS PARD3 PLSCR3 DSC2 GABRA2 SEC24D LEPROT EPB41L2 CAPN5 CADM2 IQCH PIR CTXN2 DIP2C CNIH3 NIM1K NTRK3 FCHSD2 SMDT1 NSMAF G0S2 CMC4 VPS4B KCTD1 SLC26A2 UXT CHCHD7 PROM1 ZDHHC12 ZNF782 TBL1X DHRS4L2 ANKS1A PMAIP1 IGFBP5 PAX6 GALNT3 TMEFF2 FGF5 TMEM106C FBXO8 TIMP3 GOLT1A TCF20 ADAM22 ITGA9 EMC10 RAB28 ALDH4A1 SOX15 STK32B DGKA GRIA1 ADGRL2 RBM34 GUCD1 CMC1 REDIC1 ANKRD18A FBN1 SFMBT2 EPPK1 CDH6 RIT1 PCDH15 SV2B RTP1 RAB36 DDT KLF4 NBPF20 PEF1 AGAP1 TRIB1 SLC35F4 RPS6KA5 WNT2B CD151 ADAMTS10 UBASH3B SH2B3 KCNB2 NDUFB5 PRKD1 TMEM177 INVS NLGN1 MAPK11 TMEM74 ZSCAN32 COTL1 RPP25L TUBA1C ST6GALNAC5 MYT1L KLHL1 RBMS3 DPM3 CLTCL1 CRHBP KCNQ1 CBLB ACAA2 NUDT16L1 BICC1 MICAL1 LRRC4B AIDA UFL1 LIMD2 BEX4 TMSB10 CACNB2 MT3 RABGEF1 ANAPC16 KIF26B PDCL C2orf15 RNLS EXOC6B ZNF677 PRPS1 ROBO1 KCNH7 HSD17B12 GRIN2A CDKL1 ORAI3 TMEM126B UNC13C RIPK4 IRF9 PIK3C2B TMEM135 SLC1A5 APOE INPPL1 NEURL1 WWOX SLC6A11 PIGA BACH2 UCP2 SLC16A9 GABARAP SLC1A2 ITPRIPL2 NUP210L SLC25A38 RAB11FIP1 EML6 KXD1 IGSF9B SFT2D3 PSD3 EPS8L2 TIA1 SERINC2 PCP4L1 ANP32B TMEM108 ST6GALNAC3 MYADM TTYH1 GABRA1 AXIN2 NRG4 GNG8 DGCR6 MAP3K3 MID1 CDKN1A SNAI3 ZNF385D LOXL1 CKS2 MST1 ZC3H12B TXN2 KLF5 SLC16A11 PARVB ZNF704 WASF3 LRP1B SLC25A39 CD55 PHLPP1 DNHD1 RIMS1 CFAP68 MROH8 ANKRD49 DENND5B ALG10B PLP2 NXPH1 LTC4S NUP98 SLAIN1 SNX22 CATSPERQ MBD5 GAL DLK1 HECW1 SYN3 BRINP3 NIT2 PHYH SYNE3 DUSP6 CRABP1 PNPLA4 L3MBTL4 CST3 FKBP1A ZDHHC23 DYM REXO2 PLS1 SLIT3 SAXO6 RPL10A PILRA DNAJC12 TIMM17B DSCAML1 MACROD2 PSMD10 NAV3 ONECUT3 GPR83 APBA1 SERTM1 ERC2 LYSMD3 MSC BHLHE41 COQ10A DLG2 SPIDR TANC2 NETO2 MYO1D PTPN3 PPP1CA MT1X COPG2 ACVR1C ZBTB16 UTP3 TRIM9 DLGAP2 POLR2J3 TRPC1 BMPR1A IQCJ-SCHIP1 PLCG2 TCEAL6 ATF5 FER HPGD ZSWIM7 ETS2 SMPD1 GPR160 PTRHD1 TCHH MED11 SIK3 AFF1 SLC1A1 ZNF730 SLC3A1 PKD2 RGS6 ZNF846 LMCD1 PDE3B CTNNA3 SLC35B2 FBXL14 HERC6 CPNE2 NRAS DUSP23 MIS18BP1 ALDOC TMEM120B TRIM67 TMEM51 CLEC16A GPC5 USP51 SLC18A1 RPS15A PTCH2 NPB C11orf71 FOXN3 PRDM10 DNAJC15 ZNF467 RAD52 EFNA5 GABRB2 PREB ST6GALNAC4 ANXA3 DIS3L2 ARTN CLDN15 CALB2 ACOXL POTEF HECW2 GNG10 KCNIP1 EIF4A2 LRRC61 IL1RAPL1 GTF3C6 SACK1F GRID2 MARVELD1 ENC1 XKR4 PDLIM2 BMP8B JAZF1 NEK10 XKR6 UFC1 PTGR1 TPMT PIPOX PDE8A WFDC2 TRMT112 SULF2 FADD SLC50A1 IL1RAPL2 FNDC5 MARK1 EPHA7 PTP4A3 PRSS22 SYT3 SMIM10 FAM110A FIGN CDC34 PCDHB15 CTNNA2 OSBPL6 RINL CNTNAP5 KBTBD8 ADCY2 THUMPD2 RERG ARMCX6 AKR7A2 ZHX2 NAB2 GALNT4 SYNM KRT8 USP32 NF1 CRB1 GNB2 CNGB1 NIPSNAP3A SPINK5 WDR27 MAST2 LIFR TMEM178B UTY ABCC1 ELP4 CDKN2C ABHD11 ARHGEF11 HIVEP2 PAK1 PTPRK FOXO6 RPS6 EGFR CMPK2 TMEM117 CDIN1 MGAT4B CDK4 ARSK RFXANK KHDRBS2 CHRM2 BMAL1 PRKX KIAA1328 DHRS4 VPS13B RFPL2 ALDH1A1 PEX6 SOCS4 KCNN3 PAM TCTA GPM6A RPS7 LMO4 TMEM232 TXNDC17 FMN2 KCNQ5 GRN MEIS2 IGFBP2 P2RY14 SNTG1 SNAPC2 SNX32 SYN2 DBR1 MMP11 SPRED2 C4orf50 C2CD2L GLRX5 MAST1 ZNF620 GNG3 RAP2C AMACR BCAS3 FBXL6 CASP6 ZNF44 SMARCE1 MNX1 ZNF804A GGA2 KLF12 SH3BGRL3 COX17 NDUFA7 CBLN1 DLGAP1 SLITRK2 KCNA5 MAPK13 CNTN5 ZNF862 TCF7 LACTB2 CCNG2 GREB1L NOP16 UGGT2 CLCN6 ATP2A3 CCDC138 DENND1A FOXG1 KCNK9 DCTD TTC23L ZFYVE28 GPD2 WDR70 EPHX1 LRRC57 MMP24 TSPAN31 EPM2A PRR15L F8A1 TMEM107 DACH1 ZNF521 HDIP1 INHBA ENTREP2 OCLN VPS54 SNX11 GPR107 PDE1C DUSP16 STEAP2 CRABP2 IMMP2L CCDC3 B3GALT1 NEK3 SMURF1 NELL1 SLC23A2 CRYZ GPNMB SLC20A2 SDK2 EYS RASGEF1C TAGLN2 SP9 NME3 TRPT1 GABBR2 SCML4 DHRS1 CFLAR MAP10 PLXNA4 TCF12 FBXL20 HS3ST5 RTBDN RPL12 COMT ID2 SCP2 LRFN5 ADAM23 DIP2B ANXA6 FRMD5 TNR SOX5 DLL3 TRAPPC1 ELMO1 TCEAL4 ATRAID LRGUK MDGA2 RAP1GAP MTFR1 SCMH1 RPL34 CHRM5 RHBDD2 ADK TBC1D5 USP18 NRGN MCTP2 ADGRB3 UTRN JUP TMEM14A KCNIP4 DNAJB1 CXCL14 VPS13D HDAC8 KRT18 CTNND2 TPK1 RNF6 SLC35F1 PKP2 DOCK4 ABLIM3 TPT1 DDX3Y UNC5C DPH3 HS3ST4 AGBL4 H1-0 SCGB2B2 SLC13A3 AMZ1 PIGL CHADL ASCL2 SOCS2 NDUFB2 VWC2 ARHGEF5 SREBF2 ZNF546 NTSR1 NIT1 RAB17 NDUFA6 NPAS1 KTI12 ZFP36L2 SORCS3 SV2C SAMD11 AGBL3 LMO2 WASF2 SLC8A3 LYPLA2 MSRB1 KCNA1 CLDN7 MRPL50 GRIK2 SLC25A11 PCDHA10 CLVS1 RPL7 FAM184B LMNTD2 DOK6 CDH4 CLEC11A ARHGAP32 WDR89 NHSL2 PFKFB3 GALM KANSL1 ANKRD35 PRRG3 CORO1B SPTBN4 EVC PRICKLE1 SDK1 SYNGR2 CRACD SMAD9 MMP16 CDKL2 NAT14 SLC30A8 GPC3 TXN CYB5A CCDC148 ALK GNG13 MTHFS CD163L1 ESD HSPB1 ANKRD44 DNAH14 RIPK1 TSPAN33 PRR15 APBB2 ATRNL1 CRB3 FANCC SLC27A1 C19orf81 CTSD DSCAM ABTB3 OR8A1 SCAF11 QDPR PCDH19 TRIM58 RAB32 H2AJ SETBP1 ERICH3 BAG2 ENPP4 RBFOX3 GALNT2 ARHGAP44 ANK2 G6PC3 LRFN2 WNT5B NUDT16 PLD5 CAPNS1 ST3GAL1 GIPC1 SNED1 AKR1C2 ANXA2 IZUMO4 CCND1 KIAA1217 STYK1 GRP RNF213 FOXK2 CDH1 CHODL VPS25 KCNA4 DUOX1 LENG9 CHCHD10 CTSF TBC1D22A RHOBTB3 KLHDC8B PRR13 FLI1 LRRC7 PLA2G12A NECAB1 TMEM176A NRXN3 MTCL1 TMEM9 PKP4 SLC25A24 POLR2L HOMER1 PTPRM PNPLA3 PHACTR3 PPP1R16B NME4 TNNT1 JAK2 ADM5 STAC RHOC CGA SAMD1 ITGA6 LDHA CEP128 NAAA UNC13A MAP7D3 WDR37 ZFPM2 PCCA RECK SLC41A2 GRIK3 MPV17L2 APH1A CMTR2 ARHGEF35 FAHD2B SUPT3H NELL2 CBR1 CALN1 ZSCAN5A COBLL1 MRAP2 ANKRD42 GDE1 TRAF3IP2 SLC35F3 CDH13 SPMIP6 BCAR3 MARCHF3 MSANTD1 PERP UMAD1 C1QL3 NRXN1 SCFD2 RGS3 ADGRV1 TSPYL1 GLRX RFX7 ARSA SMKR1 ITGAV MAML3 STXBP5 ARHGAP26 LNX1 CPXM2 RGL3 LRP10 MARVELD2 PDE7A POU6F2 PCDH7 EFCAB11 KCTD8 OLIG1 SPINT2 TAGLN3 THOC6 RGS7 ARL17B SWSAP1 PIGQ PDE1A AUTS2 MED12L ZNF581 HSPA5 RGP1 TBC1D8 CHCHD2 TMEM31 ZNF589 JOSD2 GPATCH3 MEIS1 S100Z COMMD5 KLHL9 PID1 NRF1 HSPA2 FRMD4A ARHGAP24 ACOX3 SPRY1 FRMPD3 EPHX2 PAN3 CLASP2 NEBL ZNF441 RSPH4A EPB41L5 AEBP2 ASTN1 GPX2 PRRG2 SYNJ2 RHPN1 SIAH3 LDOC1 METRN ATP8B2 ETS1 TAF10 DNAL4 CD47 TTC7A TOR1B PALLD ZNF217 PDE4D NRP1 TMEM256 ST6GAL1 MYRIP NPHP4 RIMS2 NIPSNAP3B KCNK1 SHISA2 ACTB IGF1R RPTOR TCP11L1 DUSP14 DMD RBBP7 PRTFDC1 LDB2 TSC22D3 PDRG1 DNMBP CAMK1D LSAMP IPO8 FABP5 SMIM3 COMMD4 NPM2 ARL2BP NKAIN3 RTKN SHKBP1 TMTC2 LRRC37A3 TSPAN9 CUX2 S100A13 KIAA1958 TMPRSS6 ATP9B SLITRK4 NKAIN2 VASP MEST LMBR1 VIM TBC1D32 DYNLT3 BCAT1 AIRIM TP53I3 WDR7 PPIL1 ID3 PYURF FBXO42 ATG4A CSMD2 RASA1 EMB ZNF565 MSX1 GSTO1 PRDX2 ANKRD6 STAG1 TARBP1 SOWAHA IFT172 ITGAE PCDHB5 IFT25 AKAP6 ATXN1 TACR3 MAD2L1BP TPST1 DNAAF9 SDCBP CDH20 RPS4Y1 FAM227B KAZN RPH3AL GNG12 DPY19L3 CACNA2D2 COX8A IL17RE GRM8 PCDHA12 FBXO34 SPDYA EML2 ANK1 TET3 PCDHGB6 MAP4K3 CSRP1 SORD TSPAN7 CIT CEP44 GRB10 ZNF551 TMEM238 COBL UNCX CHST11 FBN3 DTNA CABLES1 ARNT CADPS2 RPS6KC1 PDXP DAB1 CLIP2 TGFB3 IRS1 AKAP13 SATB1 RPP25 ARF5 TMEM184C RPS23 ILDR2 STARD10 ZNF586 GJB7 GEM ANKRD23 ORMDL2 CA5B PIGM RAB9B ESRP1 SIRAL2 FAM120B ARL4A ERI2 NMNAT2 VMA22 GSTT2B RAB25 NEK11 SLC18B1 AFF3 EGLN3 RNF43 NKX2-2 CACNG3 CES4A TFF3 SGIP1 SHROOM1 UNC5D NEGR1 OGDH SCGN RABGAP1L GNAI2 UBR3 MYD88 NDUFB3 PCDHB16 EFCAB13 SFRP1 PKP3 TAF1A IL7 OPRK1 CPEB3 ZDHHC1 TRPA1 ZMAT3 STOX2 ABCB10 EME2 PTK2 RHOA CNTNAP3 LRRC10B SGCZ PDE6B DGKB LINGO2 SLC16A4 SPDYE3 MIF NPIPA1 SPTSSA PLXNA2 TMEM141 RYR2 ERMP1 TMEM125 SIPA1L3 TELO2 COL25A1 IFI6 DMKN PQBP1 DTNB BNIP3 SIPA1L1 ARPC4 GOLGA6L4 ULK4 FBXO10 CENPP SLC25A20 CD164 GLMP HIGD2A TRAPPC9 VAT1L DENND4A CCDC86 OPCML CNTNAP4 LIG4 HIVEP3 GPR173 SUFU SLC35D4 FAM3B ATP6V0E1 SYT6 TWF2 ANKRD55 FAM135B DHRS7 WDPCP DPH2 ZCWPW1 NTNG2 GALNT10 WIPI1 ACACA NTNG1 TOR3A GSN ZNF536 PPP1R13B GRIA4 CACNA1G MED20 DNAJB4 VSTM2B TRH PACRG GEMIN7 FBXL17 GREB1 SGSM1 ROMO1 COL4A6 TRPC5 SNCAIP CIB1 NCR3LG1 GUCY1A2 FAM13A KCNC3 GLT8D2 KISS1R EIF2S3 PTPRJ BEST3 SYPL1 PTPRS SHISA9 BBS9 RASA3 AP1G2 COL9A2 CIAPIN1 HENMT1 GRIN2D MSRB2 SUMF1 NIPAL2 DMTN AARD RGPD2 NLGN4Y FSTL5 RIOK2 LDLRAD4 PLCL2 SORBS2 PDE10A ZSCAN1 NAALAD2 CYB5R1 RAPH1 CDC50B SEC24B NDUFB1 PRKCA MPST SASH1 CACNA1C AMBRA1 RNASEH2C ANKRD65 PTPRG RFX4 C1orf53 NRG2 PKD2L2 B4GALT3 ARL15 FBXO2 C12orf75 ABTB1 MOCS2 NAALADL2 PNRC2 HS6ST3 HTATIP2 LRCH1 KCNT2 PROC QPCT MSL3 PLAG1 FLNB FBXL13 DENND4C LITAF GATA2 ZBTB7C TTC27 SH3D19 YBX3 KIAA0825 ZNF280D TIAM1 AMT INTS7 ANKRD27 LRRC4C ZNF713 UBE2Q1 RPS25 RALYL LHX4 MROH1 PDE4A NENF ST18 FAT3 HHIP LAP3 MTHFD1L PITPNC1 HEPACAM2 SWAP70 RGPD5 PTRH2 EPOR MAGI3 UNC79 AHCYL2 PTN GPR137C PABPC5 CTDSP2 VWDE PLSCR1 ZNF804B PLAC9 PI4KA TRPS1 GAS7 P4HA3 TNRC18 RGS11 MAP2K5 SSH3 OTUD7A C10orf95 SNRPB ZNF454 EIF2B5 ALMS1 FTO SAMD4A C15orf61 AK7 DISP1 HMG20B TCEAL8 GCNT2 KATNIP TXNIP MXRA7 SCRT2 RASGRF2 POLR2J2 LRRTM4 DECR1 LYSMD1 COPZ1 CTXN1 DCC SPINT1 SYCP2 CC2D1B ANKRD18B LMTK2 GRIN2B AKAP19 CHST9 KLHL29 PPP1R35 TPM2 FKBP2 RAB29 WSCD2 TENM4 BDH2 GPC6 XKR8 ADI1 RPL30 LHFPL3 KCNN2 CRLF3 RARB SYAP1 REPIN1 CIART SIGIRR PCSK2 SLC22A23 TUBA4A RGMA SH3GL3 CDKL3 USP9Y ADAM19 SDHAF1 SERF2 XPO4 PPFIA2 SERPINB1 FAM162A PRMT6 IRF1 ERICH2 CHMP4C SSH2 ZFY CCDC7 MAP3K14 CSTB PTPRD ARPC1B ZC3HAV1 CACNA2D3 MGAT5 NTS TTLL11 MAK MSI2 ARRDC3 ELF1 NDUFAF3 KLF8 AJAP1 ATXN7L1 FANCF LIMA1 SEMA5A CDKN2AIP PRSS23 TSLIG3A RASSF6 GHSR CMTM8 TIMP1 ARSD MN1 SVIP PEAK1 CPNE4 NFE2L3 STK26 ADRA1A PCDH11Y RPL36A RPL41 NLRP2 SLC40A1 GPM6B LEMD1 METRNL THAP11 TVP23C AEN CDH8 ADCY3 ATIC TTC17 TBCEL FRMPD4 GARNL3 CNTNAP2 B4GALT7 TRNP1 KCTD17 ALYREF EZR A4GALT SUPT4H1 NALF1 COX6A1 GRM7 CCSER1 QTMAN ZFP28 HEBP2 NPC1 ST7 ZCCHC7 LZTFL1 CFAP276 CNIH2 CSGALNACT1 TMEM132B RASA4 SLC10A7 TNIK TP53I13 LDAF1 TOX UPP2 GPR22 BTD INSM1 DAPK1 USP27X HDAC9 PPP1R17 POLD4 PDE5A HS3ST2 NR2F2 IRF6 ZXDC FGF12 HS6ST2 TENM2 ERBB4 TXNL4B ZNF844 CDK6 FSIP2 RIPPLY2 TPP1 XBP1 PLTP REC8 MANEA ECH1 C1orf159 KLRC2 PACS1 GNG5 GARIN5A DENND2A MIX23 RASSF7 XRCC4 TRPM3 NETO1 ARMC2 CNNM2 BAK1 RADIL HFM1 FOXA2 WTIP TMEM242 COA6 OVOL2 LGR4 KCND2 ASIC2 C1orf116 SGCD FAF1 TCEAL3 GRIP1 SRSF2 UQCR11 C8orf82 RPS20 CDH18 RGL1 VSTM2A RIMBP2 LTBP1 CERS1 FOXP1 BARX1 FAM229A RGS16 SYT17 ITM2C INPP4B MAD2L2 RSPH1 BCL11B SCLT1 PRICKLE2 FAAH2 GTPBP8 TCEAL1 CREBRF PON2 LPAR4 SDHD PLCB1 SGPP2 WDR77 NDST4 ANKUB1 TSTD1 FHOD3 CHL1 MT1F CTNNA1 CAPSL NPAS3 EEF1A1 SLC7A8 MIMS2 CTSA TIFA SLC6A17 RELB FARS2 EEF1A2 EIF4EBP1 BRMS1 TPPP3 SLC38A12 AP1M2 NAV2 ADARB2 MANEAL ASB3 SAMD5 THEM6 RSRC2 ATG7 EPCAM HILPDA KRT19 ZNF433 FBXL7 DBNDD2 MAPK12 CYBA OXNAD1 TGDS USP54 CHMP1B ANKS1B MACROH2A1 ANO10 PPIF RAB1B CMTM6 ADCY9 DCDC1 NSUN6 BSPRY NIFK SCUBE2 NDUFA2 RPL39 MESP1 EML5 SERPINB6 GMNN DOCK9 EPHA5 ZNF407 FAM117B CDH23 CACNG7 HUS1 LRRTM3 THNSL2 NUP160 VWA8 ZEB2 TPI1 ZNF124 KLHL32 CRIM1 PPP2R3A POLR2K SGMS1 TOB1 CYP2U1 CD302 RANGRF RABGGTB STXBP5L RPLP2 RALGPS1 EVA1A OSTC CKAP2 PIGP CTIF POLR1D H2AX RARRES1 CDCP1 SORBS1 SLC6A1 QNG1 TTLL5 PTPRN2 RAB11FIP3 KLHL5 SPIRE1 KIRREL3 MAGIX AMIGO2 CNKSR3 SERPINE2 ANXA5 GRIP2 PABPN1 MDK LAMTOR5 SPON1 FAM24B PLEKHH2 RHOT2 CRY1 ANAPC10 NTM NUBPL BMI1 TP53I11 IDNK ATRN TANGO6 ALDH9A1 FAAH NUDT12 IGSF21 BEX2 ATP8A1 CCDC184 OSBPL5 KALRN ULK3 KIAA1549L NCAM2 PABIR2 GLRA2 NCKAP5 RRP8 NTRK2 TPD52L1 HMX1 OST4 ROBO2 RNF182 PKNOX2 FOCAD CDKAL1 THSD7B CDH12 POU3F1 MED16 GPR158 SEC11C TTC28 ZNF599 CHRM3 CCDC34 MYO16 GTF2IRD2B GAB2 MAB21L1 FGGY SCHIP1 DPP7 NME9 LARP4B ZNF155 SLC35D3 CDON SP8 ESYT2 TYW3 RASSF5 TOMM40L CALR HSD17B10 RASAL2 RGS9 TSC22D4 BARHL1 PEX19 SHC4 IFI27L2 BCL2L14 FAM50B BTAF1 RPS26 CCND3 SLC29A1 EXTL2 SUSD6 SIX3 ADISSP DNPH1 NMRK1 SMAD5 FGF7 SPATA6L SEMA6D TPD52 VCAN GJD2 TMEM185B AMMECR1 ZPBP EMID1 PLS3 PUS3 DERA PTPRT QKI NFKBIE HDGF FSTL4 ZNF423 FAM168A PNRC1 ARRDC4 CPNE3 KDF1 TMEM63C F11R SLC24A3 SLC44A5 RPL23 MARS2 IMPG2 TBC1D1 MICAL3 LUZP2 TMEM223 NECAB3 EPB41L4A GRID1 PIK3IP1 STAT5B RGS4 RANBP17 CLGN NRG3 EXOC4 ALDH16A1 TTN CHGA MAGI1 CASZ1 XYLT1 B2M HEBP1 GAN EXT1 KCNQ3 TTR SYT7 B3GNT4 RGS2 CAMKMT TES ARSB PDSS2 RRAGC COMMD8 RBM42 EIF2AK3 ANGPTL1 CCNDBP1 SYTL1 HIGD1A NALCN CLASP1 SLC7A1 RNF130 ZDHHC20 TGFB1 NUDCD2 CHD7 NR6A1 FAT1 SDCBP2 IPO11 PRKG1 GAD2 LGI2 CA10 CRIP1 SFT2D2 HSD17B14 ZNF417 PMM2 CRYBA2 B3GNT2 ASIC4 HLCS TOM1L1 PDE4B LAMB1 TMEM132D ADGRL3 GPX7 RPL22L1 NOP10 ENOX1 SLC24A2 DEPDC5 STAG3 SORCS1 MCF2L2 PPM1N GPHN CSMD3 OPN3 METAP1D RORA DGKI RAPGEF4 HINT2 FHIT TMEM176B SNX25 PDE1B ARX FUNDC1 TAX1BP3 ATP6V1G1 GCA STEAP3 NRG1 FKBP9 RCAN2 PPDPF ZSWIM5 SLIT1 SMPDL3A BCL11A ONECUT1 IL13RA1 MIEN1 TENM1 PCSK5 PYCARD COX7C CPEB1 FBXW8 ARHGAP17 DDC MFSD1 LRP2BP CACNA1B RBM7 HYI APOC1 MFAP3 FAIM A1BG APOL2 PTBP3 BCAM NPNT RORB S100A6 RPS4X CDK14 PRKCE MTUS2 DNALI1 SNTG2 TPBG YOD1 PPM1E BEAN1 RIC1 RCE1 CABP1 ACTA1 LRTM1 CEND1 GFRA2 BCL7B SERTAD3 HCN1 EVX1 TSPAN11 SLC24A1 C1QL1 HUNK SYNJ2BP NNAT PDZD2 PNP DGKK

Column: mmc5.xlsx-Shared_PSC_patterned_iNs-List_of_genes_shared_between_PSC-iN_7D-patterned-iNs_using_pseudobulked_gene_expression
Genes (378): PLEKHA3 EIF3I NASP CACYBP CCDC28B YWHAQ PRDX1 TGOLN2 STMN1 MAP7D1 NFASC RLF SERBP1 ENO1 RPAP2 CCT4 TMEM50A PRKRA PGAP1 PPM1G COX7A2L PLEKHB2 SF3B6 SMAP2 RANBP2 CNRIP1 RPS27 CEP350 MICOS10 NOS1AP MZT2B LBH NDUFS1 CSRNP3 ACTR2 KIF3C UFC1 ADAR MRPS5 ARID4B RTN4 SUCLG1 ODC1 PSMB4 MCFD2 PFDN2 FAM171B GLS HMGN2 EIF2AK2 MZT2A DBI PPP1CB MTHFD2 TLK1 AKT3 ZYG11B FDPS BCAS2 USP34 RCOR3 ANKRD36C MOB4 PDE4DIP LTAP1 SMYD3 CERS6 OLA1 RND3 ILF2 SLC4A10 SRP9 NAV1 RAB3GAP2 DDX1 KIDINS220 PATJ SV2A RIF1 MAN1A2 SVBP ACYP2 ATP6V0B NDUFS2 MAP2 SSBP3 ARL5A RERE ACP1 PRRC2C SDC3 NCOA1 JUN TPM3 ORC4 H3-3A MDH1 RNF115 RPS8 SCN9A C1orf122 DPYSL5 AGO3 RPRM MACO1 DNM3 MRPS21 PTP4A2 KLHL23 SOX11 POGZ PARK7 EIF5B SF3B1 RO60 SRSF4 TPR YTHDF2 CAMSAP2 PARP1 DPY30 ENSA TTLL7 BIRC6 MLLT11 MPC2 CCT7 ACOT7 ZCCHC17 ENAH RPL31 ATP1B1 SH3BGRL3 ACVR2A PCBP1 IRF2BP2 CD46 PKN2 CFAP36 PIK3R3 DGUOK PCYOX1 AKIRIN1 SUCO SLC39A10 FKBP1B MEAF6 ARPC5 ODF2L HNRNPU DNAJC8 TMCO1 NMNAT2 MARCKSL1 ATF2 ACBD6 RPS7 BAZ2B ORMDL1 KIF1B ZC3H15 IPO9 ARF1 BZW1 USP33 PRPF40A CEP170 RPL11 MTF2 TUT4 RPL22 DDX18 MTX2 PINK1 PGD CDC42 CDC42BPA CCDC88A LPGAT1 RAB1A FUBP1 GUK1 MGST3 SYT14 SNRNP200 ARL8A SRSF10 CTTNBP2NL COX20 ZDBF2 RABGAP1L NUCKS1 RAB3B KHDRBS1 CAPZB FNBP1L SCN2A ERLEC1 SLC8A1 PTPRF HSPD1 HNRNPA3 NRXN1 ACTR3 CEBPZ KDM5B SPTBN1 SESTD1 GNG4 RBBP4 GAD1 KDM1A ICA1L LRPPRC SFPQ ZNF326 EEF1B2 CSDE1 PPP4R3B RNF11 MRPS15 HAX1 CAMTA1 MRPL55 TMSB10 SPAST SRRM1 METTL5 ELAVL4 PITHD1 LAMTOR2 TMEM59 GNAI3 MYT1L PLEKHO1 LMO4 NRDC SNRPE PREPL SNRPG ARID1A BTG2 RPL5 CTNNA2 CMPK1 ZNF638 USP48 ROCK2 MBOAT2 JAK1 PRKACB IMMT NDUFS5 CHD5 CLK1 RAB10 CCT3 ASH1L SDCCAG8 WLS CLSTN1 SRSF11 UBE2E3 NOP58 GNB1 TRIM33 YPEL5 STX12 SH3GLB1 ADD2 CAMK2N1 ABI2 RNF187 DHX9 XPO1 TSNAX RASAL2 RSBN1 CIAO1 PSMB2 KCMF1 PSMD4 RSRP1 LYST JTB RBM8A MAP3K2 ZNF644 LONRF2 ACBD3 EPC2 HNRNPR NRP2 LAMTOR5 DCTN1 DYNC1I2 XPR1 CAPZA1 R3HDM1 UQCRH AURKAIP1 SUMO1 UBXN4 PPIG MACF1 THRAP3 HPCAL1 TIPRL ZRANB2 ERI3 AFF3 PRDM2 MAPRE3 EPB41 NUDC PSMD14 PHACTR4 PUM1 CALM2 REEP1 GCC2 HP1BP3 PTBP2 FBXO11 OST4 BTBD8 YBX1 SGIP1 SRSF7 KRTCAP2 MRPL20 SSR2 KIF5C RPS27A EPRS1 COMMD1 GFPT1 HSPE1 PRDX6 MIA3 HADHA EIF4G3 ZMYM4 PBX1 ATP5MC3 MAP4K4 PSMA5 MEX3A C1orf52 IDH1 BMPR2 SCN3A SYF2 NEGR1 AAK1 MRPL33 TOMM20 MCL1 PDIA6 DLX1 ATP5IF1 SELENOF RAB4A KIFAP3 TSTD1 NCKAP1 WDR33 HES4 COPA ITGB1BP1 SSB CREB1 SYT11 COX5B SSU72 BTF3L4 ATP5PB SPEN

Column: mmc5.xlsx-Shared_PSC_patterned_iNs-Unnamed_1
Genes (374): TUBB NSG1 PPP3CA SNX4 TENM3 ARIH2 RBPJ G3BP2 KPNA4 NT5DC2 ALDH7A1 RAB3C KIF1A NAP1L5 SFXN1 EIF1B CHMP2B UCHL1 EEF1E1 MARCHF6 PAIP1 EIF4E PRP4K MARCHF1 KPNA1 UBE2K RPL29 NREP PAM TMA7 NSD2 GSK3B TMEM14C ABHD14A RBM5 AP2M1 PLCXD3 RPL37 APPL1 KGD4 CCT5 SPCS1 ADGRL3 UQCRC1 FBXW7 EIF4A2 CD47 NCBP2 PAK2 SCOC ZMAT2 CHCHD6 RAB7A PRKAR2A EMC3 SRP72 RAPGEF2 BOD1L1 SELENOK CCNI NKTR NPM1 CPE PPM1K H2AZ1 AFF4 PDE4D BTF3 MRPS18C DDX46 ATP5ME FYTTD1 N4BP2 IP6K2 SLC30A9 IGF2BP2 FAM13B ARL6IP5 RAPGEF6 CXXC5 HNRNPD IFT57 NDFIP1 PCDH10 UQCRQ BRK1 PCNP CSNK1G3 SLC25A36 BRD2 HNRNPH1 RHOA SOX4 GOLGB1 TRIM2 CANX RBP1 FBXW11 ROBO1 PFN2 PRR7 ARF4 PPP1R7 VDAC1 LSM3 ALCAM HINT1 ATP1B3 LARP1B SEC31A PJA2 FRG1 COPS9 CYSTM1 MAP1B FRMD4B FXR1 SNCA MRPL47 NDUFS4 CSNK1A1 TMED9 DDAH2 CRMP1 DZIP3 CLTB BDP1 CLSTN2 RYBP NOL7 SMARCAD1 MRFAP1 MRFAP1L1 CCDC50 RBM6 YTHDC1 UBE2D2 PHAX RETREG1 PRELID1 NDUFS6 SERPINI1 KIF2A MACROH2A1 SMIM14 KLHL24 DHX36 GRIA2 UBE2E1 BLTP1 SKIC3 SEMA6A SCARB2 CTNND2 SENP7 EGR1 SNX2 HNRNPA0 ZFR FLOT1 ZNF827 CUTA RPS3A ING2 CLASP2 AP3S1 HMGCS1 MAML3 TKT OCIAD1 RPL35A RPL32 ATOX1 MAPK10 SPOCK1 CNOT6L PWWP2A DBN1 P4HTM POLR2B LRRFIP1 MSMO1 SRP19 SMAD1 RNF7 CAMK2N2 ABCF1 LARP1 COPS4 RPS14 HSPA9 TFG SREK1 SEPTIN2 GRIA1 NHP2 NDUFA10 TSPAN5 CFAP97 TRA2B RPL9 COPS8 CAMLG GOLGA4 GPBP1 HNRNPDL APC TMEM14B TNPO1 SERP1 CEP15 TBL1XR1 TTC1 ANK2 HMGCR SREK1IP1 CCDC12 RAB5A CRBN WDR82 SMARCA5 HNRNPAB FNIP2 SSBP2 HPF1 CERT1 RPL26L1 KIF3A H1-10 OCIAD2 ATP6V1G2 HLTF ANKHD1 ANKRD17 MAGEF1 IK PPP4R2 REEP5 CADPS FGF12 RPL14 JAKMIP2 PPP2CA PIK3R1 SPOCK3 PPP2R2B CTNNB1 NSG2 SMARCC1 COX7C LIMCH1 ZBTB20 PODXL2 RAB6B NDUFA2 SRGAP3 SCD5 GAP43 EFNA5 H4C3 UBE2D3 TENM2 CPEB4 GRID2 TMEM167A CHD1 NDUFC1 SKIL DHX29 RPL15 FOXP1 CCDC112 U2SURP PPP1R2 SELENOT CYFIP2 EPM2AIP1 PLK2 NDUFB4 LRRFIP2 RPS18 CLINT1 CISD2 SH3BP5 RACK1 MEF2C HMGA1 CD200 PBRM1 MAP4 CNBP TUBB2B SEC62 ZBED11 RPS23 TCERG1 COPB2 DYNLT2B ELF2 PSMD2 RPL24 RAP1GDS1 THOC7 TAF7 ZNF721 RPP21 TARS1 CDV3 MAP3K13 ISL1 TMF1 SETD2 DYNC1LI1 RNF150 GABBR1 ZNF148 SETD5 LARS1 RASGEF1B RUFY3 NDUFAF2 SEPTIN11 C5orf24 DDX39B BASP1 SQSTM1 SKP1 GABRG2 ADD1 PYURF ATP6V1A CLCN3 ID4 COX17 CAMK4 ZNF608 TOP2B TNIK GPM6A MAP9 DLG1 PPIP5K2 UBE2B UBE2E2 DEK SUB1 TBCA NSA2 RPSA KIAA0232 ZFYVE16 KCNMB2 SLC25A4 PPP1R10 PAPSS1 NICOL1 LSAMP PAIP2 CADM2 DCTN4 SST PFDN1 NIPBL TAGLN3 DPYSL3 SCAMP1 ENC1 RPL34 CCNL1 CGGBP1 TUBB2A HSPA4 PDCD6 CXXC4

Column: mmc5.xlsx-Shared_PSC_patterned_iNs-Unnamed_2
Genes (376): PPIL4 UBE2W HK1 PPIA AK1 BAG1 HNRNPA2B1 RPL12 PEG10 PRKAR2B NDUFB6 BRD3 ACTB ELOVL4 PBX3 ENHO STARD3NL CBX3 EIF3E NDUFA5 LY6H MAPK8 RPS20 HNRNPH3 FABP5 ARPC5L YME1L1 RAC1 VCP CISD1 ELOC STRBP CAMK2B ASAP1 GNAQ RUFY2 GOLM1 LUC7L2 BZW2 AP1S1 WTAP NEFL NUB1 CNOT7 ANKRD46 R3HCC1 TAX1BP1 AZIN1 HDAC2 BUD31 SEC63 STAM SQLE TRIM24 CYP51A1 CAPZA2 MDH2 NDUFB2 AKAP9 NRCAM FAM133B ZFAND5 MRPL41 H2AZ2 AUTS2 XKR4 WIPI2 ZNF706 RALYL ENY2 VWC2 NPDC1 CIBAR1 ATP6V1G1 PSIP1 AGTPBP1 TRA2A SPIN1 RAD23B SMAP1 SARAF ATP5MF DUSP4 KMT2C POLR2J ATP5F1C AMD1 EDF1 RBM33 STX7 UBQLN1 COX6C SHPRH VOPP1 HNRNPK MKRN1 FAM229B PTPRD PPP1R9A FAM241B CASD1 KDELR2 BRD10 ARFGEF1 DPP6 WASF1 CELF2 NCOA7 HSPA5 STMP1 TAC1 MAGI2 TSPYL4 MTCL3 HSF2 PRKDC PSMA2 GSTA4 DLX5 PHIP KLHDC10 LRRN3 ISCA1 TOMM7 THSD7A OLFM1 POLR2K MTSS1 STAU2 FAM184A RAB2A NEBL CAMSAP1 ZC2HC1A C8orf33 COPS5 CDC50A RPL7A SOD2 UQCRB CALB1 MTURN OPTN RPL7 PKIA POP7 TMEM196 FAM13C PSMB7 GDAP1 RB1CC1 ZNHIT1 KIAA1549 FAM107B BBLN CYRIB UBE2V2 RPL35 ANK3 COX7A2 GOLGA2 KLF6 WAC ZNF451 RSBN1L CDK13 YWHAG SERINC1 BAZ1B GALNT11 AHI1 WASL PTPN12 GNAI1 GTF2H5 ATP6V0E2 SNX10 RPL30 PCMTD1 TMEM130 DNAJB6 EIF2AK1 RHEB GAD2 EIF3H MTDH AFDN LAPTM4B HIPK2 CCDC6 STMN4 PCLO BCLAF1 ZFHX4 MYO6 MICU3 PNMA2 PFKP ACTL6B PABPC1 TUBB4B CCDC107 KAT6A JMJD1C EEF1D XPA BRI3 IFRD1 CCAR1 COA1 GDI2 BRAF AKIRIN2 PHF3 ZNF462 VPS41 PNISR RNF19A ZMYND11 BNIP3L SYNCRIP SEM1 UBN2 DYNC2I1 GOPC SEC61G NAA35 PHYHIPL KHDRBS3 GTF2I FYN ZNF292 COPS6 UGCG PHPT1 PHF14 DPYSL2 RUNX1T1 TNKS FZD3 LAMTOR4 SSNA1 RALA RWDD1 FIS1 ANKIB1 NCALD SNAP91 SPTAN1 SRI CHLSN FDFT1 SSBP1 RAD21 ORAI2 CACNA2D1 BRINP1 REV3L DCTN3 VDAC3 UBE2H CHMP5 HOOK3 CNOT4 NSD3 PHF20L1 PALM2AKAP2 SENP6 MPLKIP PNPLA8 RAB18 TULP4 FAM3C NEFM RPL8 SEPTIN7 CNR1 VTA1 ATP6V1F RAB14 VPS28 TCEA1 EPC1 IDI1 NCS1 DNAJC12 TRMT9B HMGN3 DNAJA1 MLLT3 SOBP TLE4 KMT2E TSPAN13 MTPN CCT6A NRG1 PUF60 ELAVL2 ITGB1 STXBP1 ARFGEF3 VGF ENDOG ZKSCAN1 AKAP12 TERF1 FBXO9 ACAT2 DST ZNF33A DGKI PKIB FRRS1L NDUFB9 SF3B5 SNX3 CLTA RFK ANP32B RIMS2 KPNA5 TOMM5 TCAF1 CD24 RGS17 SCRN1 ARPC1A RBM17 NT5C3A RPS6 CUX1 SRPK2 ARID1B PRRC2B CNTNAP2 PPP2R2A PCM1 MARCKS PPP2CB TMEFF1 STMN2 GLCCI1 TIAM2 DNM1 PDAP1 DYNLT1 COXFA4 FOXP2 MRPS24 NDUFA8 KIAA0408 CYCS AIG1 SEC61B SBDS SET LYRM2 PCMT1 FSCN1 ARHGAP21 ATP6V1H DYNC1I1 YWHAZ RPS12 TCP1 ASAH1 EEF1A1 ZNF37A RABL6 KIF5B TXN PAXX UBE2R2 PSMB1 TUSC3

Column: mmc5.xlsx-Shared_PSC_patterned_iNs-Unnamed_3
Genes (379): TUBA1B GNG3 USP47 RPS13 DNM1L TPI1 PCDH17 VPS36 RAB21 NECAP1 CAND1 TM9SF3 RBM26 OSBPL8 WNK1 UPF3A SARNP AKAP11 APLP2 MYL6B SAP18 SMARCC2 RPS29 ATP2B1 R3HDM2 NDUFV1 MPHOSPH8 CEP57 POMP MLF2 DCTN2 METAP2 RSRC2 RBM4 PGM2L1 DDX6 BICD1 ARID4A STRAP INPP5F NDUFS3 TUBA1A CUL5 KIF5A KTN1 C12orf76 C12orf75 SACS PTPRO NRXN2 C1QTNF4 TRIM44 MRPL21 KLHL42 MRPL42 PRDX5 CADM1 C11orf58 SC5D TM7SF2 CLSTN3 PLEKHA5 ARHGEF7 ANKS1B ATL1 CLIP1 TDG CDKN1C RDX DEAF1 HNRNPC RPL27A CMAS RPS3 KDM5A UQCC6 FXYD6 SUPT16H BNIP3 TOX4 ARGLU1 ACIN1 DUSP8 USP15 DCLK1 CEP290 NOVA1 EIF3F APEX1 C12orf57 CWC15 SUDS3 ARL6IP4 SRGAP1 SBNO1 ASRGL1 SRRM4 TUB ACTR1A SCN3B AASDHPPT PCDH9 RALGAPA1 GAPDH HNRNPUL2 RPLP2 CCDC186 EIF3M IRS2 PAFAH1B2 ZNF518A DCUN1D5 JPH4 HNRNPA1 ITM2B CNTN1 SLC4A8 DRAP1 GTF3A LUZP2 FKBP4 ATP5MC2 POLR2L UFM1 NDUFC2 BANF1 FEZ1 FNDC3A CCDC85B ABLIM1 BTG1 KRAS SLC38A2 FGF14 HMGB1 KMT2A WBP11 SPCS2 CTBP2 CAPRIN1 RTN3 CCDC90B PSMA3 ARL2 MYG1 TRHDE NUCB2 BTBD10 SMIM10L1 B4GAT1 CD63 MLEC RPL36AL NAP1L4 GSTP1 EIF4G2 SNX6 PSMA1 CCDC82 SCD UBE2N EEA1 ATP5MG ZDHHC17 SHTN1 NDUFB8 CBX5 HSP90B1 PDCD4 PTEN PPP1R12A ARHGEF12 SLC38A1 ERP29 TSC22D1 RPS26 TPT1 KIF21A SUGT1 UBL3 PFDN5 STRN3 RPL6 SELENOH PPP1R1A PTS ATP8A2 PSMD13 CPSF6 NDUFA12 FAU BSCL2 DENR TIAL1 GTF2F2 UBC HRAS CNOT2 CFL1 PPP2R2D APBB1 CSTF3 FRY EXOC5 PPHLN1 PPP1R14B RAB6A PEBP1 RPS25 UBXN1 CNIH2 RPL41 GNPTAB DKK3 ARPC3 CELF1 ARCN1 EIF3A RAN ZC3H13 SF1 SLC25A3 PTGES3 RNF10 MPPED2 EIF4B FAM177A1 TMEM258 ATXN7L3B KLHDC2 SYT1 DDB1 PSMA6 FIBP CACUL1 IPO7 CALY ARHGAP5 GLRX3 LIN7A UROS ATP2A2 CHD4 NCAM1 FKBP3 BLOC1S1 ETNK1 ENO2 PDS5B HSPA8 FBXO21 ACTR6 LDHB LCOR ATAD1 POLR1D SNRPF PPP1CC PSMC3 NACA RIC3 RSF1 VEGFB LIN7C SMC3 RAP1B FTH1 DAD1 CNPY2 YAF2 IMMP1L NBEA PWP1 TMEM132A NALF1 RTRAF PSPC1 NPAS4 BUB3 TMBIM6 ATF7IP PSMB5 MED13L PTMS MED4 LHFPL6 CD81 RPLP0 INA N4BP2L2 NDUFS8 C11orf96 TXNRD1 ZRANB1 FAM204A EAPP ATP5F1B PGAM1 FARP1 ZCRB1 CCT2 SLC22A17 TALDO1 DACH1 PLEKHA1 BAD PA2G4 ECHS1 BCL7A SCFD1 COPB1 MAP6 PCBP2 HECTD1 SIK3 TMPO ZMYM2 COMMD6 PPFIA2 MRPS35 TSG101 COX8A NR4A1 ERC1 NEDD8 CKAP5 SRP54 SLC3A2 KPNA3 EEF1G CHD8 EBF3 TRAPPC4 PNN ARL3 MGAT4C STIP1 ACTR10 DYNLL1 SF3B2 NEMF MRPL52 HSPH1 SFSWAP SRSF9 MRPL51 HECTD4 CUEDC2 FNBP4 SHOC2 AP2A2 MYCBP2 TIMM8B NTM PSMC6 GABARAPL1 KMT5B TMED2 VPS29 BORCS7 RPL21 SERP2 COX6A1 TM9SF2 OGA NAP1L1 AKAP6 ARF3 CSTPP1 BLOC1S2 MYL6 PTPN11 ATXN2 ATP5MK GNG2 SUCLA2 PPME1 MRPL57 VEZT
